Paper: PMC12706652
Source: Rummagene, which extracts columns of genes from supplementary tables. Genes are given as human symbols even where the study used another organism, and not in the table's order.

Column: FSN3-13-e71112.nxml-TABLE_2-Cholesterol_biosynthesis
Genes (12): CYP51A1, FDFT1, FDPS, HMGCR, HMGCS1, IDI1, LSS, MSMO1, MVD, SREBF1, SREBF2, TM7SF2

Column: FSN3-13-e71112.nxml-TABLE_3-Ferroptosis
Genes (14): ABCA1, ANGPTL4, ATF4, CHAC1, EMP1, FDFT1, FTL, HMGCR, HMOX1, SAT1, SLC3A2, SLC7A11, SQSTM1, SREBF2

Column: FSN3-13-e71112.nxml-TABLE_4-Oxidative_stress
Genes (8): HMOX1, IGFBP3, LDLR, NFE2L1, PPARG, RCAN1, SQSTM1, TP53INP1

Column: FSN3-13-e71112.nxml-TABLE_5-Accumulation_of_cholesterol
Genes (9): ABCA1, HMOX1, INSIG1, LDLR, NPC1, NPC2, SREBF1, SREBF2, TMEM135

Column: FSN3-13-e71112-s002.xlsx-S2-Unnamed_19
Genes (310): AARS1, ABCA1, ABCC3, ACSL3, ACSS2, ACVR1, ADAMTS1, ADAMTS13, ADORA2A, AGBL1, ALDH1A3, ALDH1L2, ALDH2, AMIGO2, ANGPTL4, ANK1, ANKRD29, ANP32D, APCDD1, ARHGAP29, ARHGEF2, ASNS, ATF4, ATOH8, ATP9A, AURKB, B3GNT5, BAAT, BBC3, BCCIP, BHLHE23, BNIP3, C11orf68, C5orf58, CAMK2D, CBS, CCDC15, CCDC86, CCNB1IP1, CD24, CD68, CDCA3, CDCA5, CDH10, CDH11, CDH18, CDH6, CDKN2C, CEBPG, CHAC1, CHEK2, CITED4, CLIC4, CNKSR3, CPT1A, CREB3L4, CRELD1, CRIP2, CSTB, CTBS, CTSL, CYP1B1, CYP51A1, CYSTM1, DDIT4, DHRS3, DIO3, DUSP4, DUSP6, DUX4, ECH1, EDN1, EIF4EBP1, ELFN1, EMP1, ETV5, FADS1, FADS2, FAM221A, FASN, FBLL1, FDFT1, FDPS, FGF18, FGFR2, FMNL2, FOSL1, FTL, FUT6, FZD8, GAA, GBP1, GDF15, GRB10, GRID2, H2BC4, HAS2, HAS3, HCN3, HECA, HMGCR, HMGCS1, HMOX1, HOXB6, HPSE, HSPA1A, HSPA5, HSPA8, ID2, IDI1, IER3, IFIT1, IGFBP3, IGLL5, IKZF2, IL21R, IL6, INSIG1, IQGAP3, IRX5, ISG20, ITGB1, ITM2B, JDP2, KAT2A, KCNB1, KCNG1, KDM7A, KIF14, KLF11, KLHL24, LAMP3, LAYN, LCE1C, LDLR, LEO1, LHFPL2, LIF, LIMA1, LMO2, LONP1, LPIN1, LRRC32, LRRN1, LSS, LURAP1L, LZTFL1, MAFF, MAFG, MAMLD1, MARCKS, MBNL2, MBP, MET, METTL27, MGST1, MID1IP1, MLPH, MMP14, MORN4, MOSPD1, MSMO1, MT1A, MT1E, MT1HL1, MT1X, MTHFD2, MVD, MXRA5, MYL9, NAMPT, NANOS1, NBR1, NCOR1, NFATC1, NFE2L1, NGFR, NHLRC3, NIBAN1, NPC1, NPC2, NPTX1, NR2F2, NUAK1, NUPR1, ODAD4, OPLAH, ORAI3, OSCP1, OSR2, PBX1, PCDH18, PCDH9, PCED1B, PCK2, PCSK9, PDGFRL, PDP1, PDRG1, PDXK, PEG10, PGPEP1, PHGDH, PHLDA1, PHLDA3, PHLDB3, PIERCE2, PITX1, PLAU, PLCE1, PLEKHF1, PLIN2, PLK2, PMAIP1, POLD4, POP1, POU2F2, PPARG, PPP1R15A, PPP1R3C, PRELID2, PRICKLE1, PRSS23, PRXL2A, PSAT1, PTMS, PTPRH, RAB39B, RASA1, RASL10A, RASL11A, RB1CC1, RBBP8, RBP4, RCAN1, RGL2, RHBDD1, RHEBL1, RND3, RPL7, RSPO2, RSPO3, SARS1, SAT1, SBSPON, SCARA3, SCX, SESN2, SH2D5, SHROOM3, SLC16A13, SLC20A1, SLC25A20, SLC3A2, SLC7A11, SLC7A5, SLITRK6, SMAD6, SMOX, SOWAHD, SOX8, SPRY4, SQSTM1, SREBF1, SREBF2, SRGAP1, SSBP2, ST6GALNAC5, STPG1, SULF2, SYT1, TAGLN2, TCEA1, TCEAL9, TCP1, TDRKH, TENT5B, TGFBR3, TGIF1, THBD, TM7SF2, TMEFF2, TMEM131, TMEM135, TMEM268, TMEM64, TMEM87B, TNFRSF10A, TNFRSF19, TP53INP1, TPI1, TRAF1, TRIB3, TSNARE1, TTC21A, TTC39B, TUBB2B, TUBE1, TXNIP, UBALD2, USP53, VAV3, VLDLR, WARS1, WDR45, WIPI1, XPOT, XXYLT1, ZBTB20, ZCCHC14

Column: FSN3-13-e71112-s002.xlsx-S3-Ingenuity_Pathway_Analysis_IPA_biological_processes
Genes (49): ABCA1, ABCC3, AMIGO2, ANGPTL4, ASNS, BBC3, CHAC1, CSTB, DDIT4, DUSP4, DUSP6, EIF4EBP1, FADS1, FASN, FDFT1, FDPS, FOSL1, GDF15, HAS3, HMGCS1, HMOX1, IER3, IL21R, LDLR, LIF, LPIN1, MBP, MMP14, NGFR, NPC1, NPTX1, NUPR1, PCK2, PCSK9, PHGDH, PMAIP1, PPP1R15A, PSAT1, PTPRH, RCAN1, SAT1, SESN2, SLC20A1, SLC3A2, SREBF1, THBD, TRIB3, TXNIP, USP53

Column: FSN3-13-e71112-s002.xlsx-S3-Unnamed_6
Genes (49): ABCA1, ALDH1A3, AMIGO2, ANGPTL4, ASNS, BBC3, CHAC1, CSTB, DDIT4, DUSP4, DUSP6, EIF4EBP1, ETV5, FASN, FOSL1, GDF15, HAS3, HMOX1, IER3, LDLR, LIF, LPIN1, MMP14, MTHFD2, NFATC1, NGFR, NPC1, NPTX1, NUPR1, PCK2, PCSK9, PHGDH, PLIN2, PMAIP1, PPP1R15A, PSAT1, RCAN1, RND3, SAT1, SCX, SESN2, SLC20A1, SPRY4, SREBF1, THBD, TP53INP1, TRIB3, TXNIP, USP53

Column: FSN3-13-e71112-s002.xlsx-S4-Ingenuity_Pathway_Analysis_IPA_biological_processes_upstream_regulators
Genes (30): AARS1, ABCA1, ACSS2, CYP51A1, FADS1, FADS2, FASN, FDFT1, FDPS, HMGCR, HMGCS1, HMOX1, HSPA5, IDI1, IL6, INSIG1, LDLR, LPIN1, LSS, MSMO1, MVD, NPC1, NUPR1, PCK2, PCSK9, PPARG, SLC20A1, SREBF1, SREBF2, TM7SF2

Column: FSN3-13-e71112-s002.xlsx-S4-Unnamed_4
Genes (23): ABCA1, ACSS2, CYP51A1, FADS2, FASN, FDFT1, FDPS, HMGCR, HMGCS1, IDI1, IFIT1, IL6, INSIG1, LDLR, LSS, MSMO1, MVD, PCSK9, PLIN2, PPARG, SREBF1, SREBF2, TM7SF2
